Paper: PMC7441778
Source: Rummagene, which extracts columns of genes from supplementary tables. Genes are given as human symbols even where the study used another organism, and not in the table's order.

Column: IDDI_46_1788070.nxml--Targets
Genes (6): TP53, MAPK3, TNF, CASP3, IL6, MAPK8

Column: IDDI_46_1788070.nxml--Targets_1
Genes (6): PTGS2, MAPK1, IL1B, IL10, CXCL8, CCL2
